Paper: PMC10104878 (part 43 of 99)
Source: Rummagene, which extracts columns of genes from supplementary tables. Genes are given as human symbols even where the study used another organism, and not in the table's order.

Column: 41419_2023_5788_MOESM3_ESM.txt--Unnamed_191
Caption: on five independent GBM expression datasets for all the human TFs [33] (Supplementary Table **S2**)  Supplementary Table S2
Genes (677): SH3GLB1 METTL2B LYPD4 FANCM SMARCAD1 GNA11 HMGN2 NFIL3 WDR3 CASKIN2 ZNF700 ELMO2 CIMAP1D HCLS1 LALBA FAM110A XPO1 NFIC RASL11B NUP98 TAF5 BTN2A2 CPSF1 PCDHA5 OR2H1 IFNB1 GNAI2 ZNF585A SLC1A6 SCAPER ITGA2B CORO1C PDE7B LHB SMPX WDR12 SAMD4B PLAUR ZBP1 PNMA3 DOK4 OTX1 STH CACNG5 SPATA32 LHX5 HSD3B2 SCARA3 AVP MKRN3 TBC1D22A WDR27 IL1R1 USP7 CNNM3 TGM3 LAMTOR2 PRKDC THAP2 STIM1 RAN COXFA4L2 MYT1 ACSM3 KIAA0753 ANKRD60 PLAU OR11A1 MCOLN1 SLC30A7 CEACAM3 DIABLO ACTN2 PIM3 GRID2 CDX1 HOXB1 CD79B GLOD4 COQ3 PIAS4 OXSM PPP6R2 DAB1 CLEC4M USP39 PLEKHG4B MRPL17 ARL3 SLC39A2 HNRNPA1 KATNBL1 GTSF1L PFKFB2 FUT3 GP2 ZNF665 SSBP2 ATE1 HID1 PATE1 TMEM51 ZNF410 KRT74 DENND5A OR13H1 ACTR3 KRT34 DAPK1 ALDH4A1 CC2D1B MSMB SOX6 ITGA4 NKTR SEC61G HTR4 P4HB DALRD3 NRIP1 USP4 ZNF10 PATZ1 RMI1 LSP1 STON1 ZNF446 RIN2 PNPLA2 MAPK8IP3 TNIP2 LIM2 ZNF682 HOXD9 CREBL2 TAOK3 BFSP2 CLIC1 ITGA5 SMG7 ATF3 GNB1 NAE1 CABP2 SHC3 SNTG1 CCDC150 ARHGAP4 CACNG6 C1orf159 SPACDR SPRR2B B3GNT4 ZBTB4 CAMLG CTNS RERE TOP3B CFLAR TBX3 CDKN1B HNRNPUL2 RIOK3 ZC3H18 DDIT4L SERPINI1 PLG LY6D STAT4 RUNX1 APLP2 CLCN5 SLC22A6 ATP2A3 LDAF1 AQP1 MAP4K1 HIC2 MPDU1 TNRC6B ETV2 SLC7A4 DCAF16 MAPK11 CDH15 MYLK SLC25A39 EPC2 APH1A HIP1 EN2 ERMN LECT2 SCN3A LRRC3 CBARP CLIC3 CLVS2 FBXL16 PTK2B GDE1 ANGPTL7 FARSB SUMF2 NDUFV3 XRCC1 FGF6 PCYOX1 PRSS33 NABP2 GUCY2F EPHA2 B3GALT6 UBE2M FBXL12 CDC5L UBA3 KDM2A ZNF142 CCDC17 PRM1 NUP42 MEF2D PDK4 CMTM6 KLHDC2 RFXAP KCNJ11 HSPA13 DMTF1 LAS1L DHX36 LONP1 DCX KAZALD1 SERPINB10 C1QBP KCNT2 PRICKLE3 PHC2 CRYBG2 GFI1 NPAT MRPL15 SPEN RTL6 ZNF99 ZC3H3 PARVB ECE2 RFPL2 AGGF1 CUL3 CCDC136 PRELID3B KLRG1 CHIT1 SNAI3 CDKN2D KRT14 CEP57 SPACA3 BCDIN3D PTPRF OAT ZNF287 SLC60A1 ANXA13 CNGA4 TCF4 GARIN6 PITX3 FBL TRIM26 PFKFB1 NTN1 SHANK2 MDGA2 RPS6KB2 CALHM2 P2RY11 MAPT FTSJ3 AKT1S1 KLHL3 FOXN2 GPN3 RBM4 REXO2 HTATSF1 HAP1 NFRKB ESRRG GPN2 FNBP1L HELZ PRR16 PTPRM ZNF320 SLC45A2 ZNRF4 KHDRBS3 SPATA6 FLT4 TRUB1 EDA KLK2 SLC35E1 OR2H2 LRRC51 PLEK KIAA0930 PDS5B AK2 WDR1 BRICD5 EEF1AKMT2 RETREG2 CRTAC1 GNB2 RTL8A FUOM CACYBP CRIM1 RNF216 HTR3C GSN SHTN1 OSGIN1 BUD23 TYR MPZL1 NUP133 HIC1 EZH1 HES2 SIDT1 ZBED8L RBBP5 R3HDM2 PRRC2C OLFML3 RTEL1 MYH9 POF1B SIRT7 ZNF397 PARM1 MASP2 PCBP2 RANBP2 TMEM74B RSAD1 CYSLTR2 HNRNPA2B1 BCKDHB CHAC1 MRPL10 ZNF547 SEC31A SCAF11 TFDP2 ZMAT1 CSTF3 PYY DSCC1 YWHAQ KLK13 QSOX2 FKBP6 TNNI1 GP9 FMO4 TBX6 MARCKS GPR20 CD5 CRYBB3 WSB1 NPAP1 EPHA8 RPL22 CYP4F2 ARFGEF1 TBX21 ALMS1 VASP DHPS SMAD1 CORO7 PIAS1 TMEM220 NBL1 PSORS1C2 ENKUR NGF PRRT1 DUSP16 RMND1 EDRF1 ZNF514 QSER1 DHX9 NOP16 ANKHD1 PALLD VWA7 IBTK CREBZF TXN2 TBCD EFNB3 DAO GHRH MUC3B CAMKK1 RND1 NACC1 PCYT1B HHLA1 MVD KRT12 ZNF302 SUOX ALDH3A2 KLK5 GHDC CTSG ZNF221 ENDOG ARR3 GPR160 DND1 CEP95 CSH2 HTR1E WDR59 WNT7A PRRC2A PPTC7 ZBTB21 ZNF3 ARHGAP24 TIMP1 ZSCAN16 APC2 SMAP1 ZNF32 SF3B1 GSDME STATH ANGPTL1 DCLK2 BMP8A NMI ZPR1 PLIN2 ALS2 ASF1A ANKRD28 SEC14L3 CTPS1 FRMPD1 PHF7 MYL11 ZC4H2 EXOC6B LY6G6C GALM CEP19 SS18L1 PDE6D PAN2 ACTN4 AKAP8 TUBGCP4 B4GALNT3 LRRC56 ZNF610 WDR26 MRFAP1 P2RX6 ZNF91 MNDA ZNF227 PLOD2 RGS3 NPC2 ZNF341 SH3GL2 AHNAK2 APOC4 FSAF1 CNTN6 HS3ST3B1 CNGB1 MDH2 EML4 HDAC3 OPRD1 RNF135 CARD14 SNRK PRR7 CD200 IFIT5 GPR55 DLK2 DDX59 CFAP46 ZC3H11A EXO1 PPP1R26 KCNE1 BMP3 SLC39A8 SLC27A4 ZNF41 ATP12A TARDBP ZKSCAN3 MINDY2 EPN2 CCDC62 LYLDT1 ZNF587 TMEM106C PPP2R5B CACNG8 RECK EVI5L ATP8B2 GUSB PGLYRP1 GLIPR1 FOXB1 TRIM24 PDK3 CFAP61 MAPK1 B3GNT3 MYOG ITIH1 SCAMP1 PPP2R2B PTOV1 ZBTB41 ALDH3B2 AP3M1 ALPK3 DEDD2 TAP1 NCAM1 DVL3 MAP3K4 GFM1 NUP214 ZNF607 PCSK6 ZNF335 PZP BTNL9 NCR2 CDHR5 RHBG JADE3 OPTN OXT PTPN12 GGT6 APOA1 RAB28 OSBPL5 TRPM1 CACNA1F ZKSCAN8 MBD3L1 SHE METTL8 KYNU UBR3 LCOR CREB1 DSG3 CAPN12 HDAC4 SNRPA1 MAML3 HLA-DMA DDX46 HEYL WNT6 MCM3 DNAJC13 FER HTR1A FBXO33 ZSWIM3 ARHGEF1 ACTR5 CYP1A1 PRKCI GRB14 FZD1 UEVLD CECR2 SLC6A13 MICU1 GPATCH11 C2CD4B TEKTL1 SMG6 NSUN5 PYGL TMEM53 MEGF11 SMU1 PDE4C ADRA1A LRRC1 TMEM176A SRPX2 CCDC142 ALDH1A2 TYROBP BBS10 ZBTB32 HCN4 CRIP2 PAFAH2 GAA DRC9 SENP1 CPAMD8 CHRNG PIK3R5 WDR17 AHCY DAP SCAF4 TAF7 KLF10 GRID1 KHSRP VAPB LAT2 LATS1 GABPB1 KCNJ1 TMEM9 ARCN1 ZNF507 CCNP PCGF6 TIMM22 CDIN1 DPY19L1 NAA11 NSD3 AATF GJC2 RASA2 SLC6A8 FOXP3 LAIR1 HPN HMBOX1 TRPM4 RBM15 CNEP1R1 AADAC NOD2 FGFR2 ZNF160 KIAA1549 SRGN MTERF1

Column: 41419_2023_5788_MOESM3_ESM.txt--Unnamed_192
Caption: on five independent GBM expression datasets for all the human TFs [33] (Supplementary Table **S2**)  Supplementary Table S2
Genes (660): TUBAL3 FBXL20 CEACAM7 ZNF311 CABP7 CDX4 ARL17A MYO1D ANKRD13B RARG VEGFB CRTAC1 HCRT TBL2 WIZ TAB1 MPP2 MEGF11 SCN3B NTNG1 TRERF1 TMEM115 BRCA1 H1-7 P2RX2 MAPT EMCN ARMH1 RICTOR BRF2 MIMS1 GYPC SP110 LPO SASH1 SRGAP1 PLAAT4 RNF113A KIAA1549 ECEL1 CDYL SUN5 SLC5A1 HOXC5 PITX3 RAPGEF4 ZNF678 DCTPP1 ITIH3 PTH2 NGB MAPKAPK2 MAGEH1 CPQ CPA5 DOP1A HLA-DMB FOXC2 AGXT CASKIN1 ZNF566 ALDH1L2 PLK1 ADGRG3 LTBP2 HCRTR2 FRS2 HNRNPA0 IL17C DYNLT3 APOC3 DET1 ZNF219 NR1H4 PHOX2A OR1S2 ALDOB SPRN BBS4 PDCD1 HEYL GSPT2 HES5 HMGB2 MT1G BEST2 SCGB1D1 KLK14 TNNI2 CTSL NUP58 MYOM3 UCN3 CPEB3 ZNF875 ZNF287 SLC9A2 PTPN18 UQCR11 HUNK HAS1 ADNP ACBD3 LILRA5 CTSD MYO1G OR1J2 CLDN16 P2RX6 LATS2 SIGLEC7 TOP1 BRWD3 SMN1 SLC22A7 CREB3L4 RNF125 PCBP1 SLC13A5 SETD5 GATA3 MCM7 TCL1A PGM3 FGFR4 YEATS4 ZNF34 NCF2 KAT2B TXLNG CCT7 FHIP2B KSR1 PTGER3 GABRQ CRP DNAJB9 RNF38 ZNF586 ATP13A2 BID BEND6 MAMDC2 COPB1 NABP1 CSNK1A1 GRPEL1 PCGF2 USP19 HIGD2A TRIM29 CXCR6 MEF2D CDCP1 TLN2 PCIF1 CSN2 NCOA3 RFXAP C1orf53 MTPAP LPAR3 FZD7 KLF1 SLC4A5 NXNL1 BRD3OS SIAH1 KIF12 NAPA SAV1 B4GALNT2 FBXL6 DPYSL4 GABBR1 TRMT5 CCT8 OR11L1 ZNF195 SERPINA1 PON3 TEX10 DUSP12 LILRA1 PDK2 MED14 DNAL1 BAG6 SRPK1 ACAP1 PCYOX1 TCF12 MTNAP1 CCND1 SQOR BIK EXTL3 ACRV1 KRT9 CRCP GRIN3B RPS6KA6 OSBPL8 CNR2 SRARP SYNGR4 TTLL3 SCMH1 FAM76B KREMEN2 UBE2C CHPF NUTM1 PSMC5 CD22 CLK4 MAPRE3 SPATA25 REL JSRP1 ZNF304 NFAT5 DACT1 FLRT1 MLLT10 APC2 CACNA2D4 SLC22A1 TBC1D7 ALPI RSAD1 MLXIPL MGA HMGCL KRTAP11-1 NCBP3 LZTS1 CYP3A5 CYP4A11 FOXJ3 CERS6 SFRP1 NPAT CS RERE ZC3H7A SMCHD1 B3GALT6 TENT4A UBE2E1 ALOX15 DENR CHAD VSTM4 KLK7 LY9 GNG3 COL9A3 ENPP2 BCL11B GJD3 RBM12B SNRNP70 LLGL1 PLCD4 PPFIA1 ELF3 CTC1 CAMK1G ITPRIPL1 IL5RA KHSRP NECAP1 KANSL1 SZRD1 TCF3 WARS1 CIROZ IFIT5 CAPN13 ZYX TXLNB GPR161 ENTREP3 TBCA SEC62 TMED9 PPP2R5D MAP3K1 PHOSPHO2 CCDC70 RAB30 DOK6 KLHL20 SNAP91 RPUSD2 EIF4EBP1 MBD3 PPP1CC PAX1 PSTPIP2 SORCS2 SGIP1 HACD3 DDI2 SPN HSD17B2 SPMAP2 SASS6 CEP57 RCAN2 CLDN17 TRAM2 WDR46 NAA40 POC1A FUBP3 LYG1 RWDD1 TPPP2 LPAR5 CETN3 IFRD2 DCAF10 KCNJ5 CDH16 RAD23A CYP2C9 DDC STX5 PKP3 TAC4 TRABD CDC20 ITGAM OR2B6 LUC7L PHF6 NKX2-8 CYFIP1 TUBGCP6 MAGI1 MAP3K6 RARA GNB5 SYT17 RANBP3 ACTRT2 SPTAN1 CYP2A6 CRYGN ZNF532 NEU2 XPNPEP2 ABCD3 IL2RB MOSPD1 ZC3H3 PLEKHA1 SNX7 MSL1 ZMYND11 PRDM11 AMMECR1L STRIP1 CACNA1H NELFA ABCC6 REM2 S100A14 EPS8L1 MSR1 LAPTM5 PKD2L1 TWF1 PHKB TMEM184B SIDT2 RBM10 BLOC1S1 ZBTB39 WDR5B KDM2B CEP192 SARNP SBK1 CELA2B CNOT12 ADRA1B TRIM32 TKT KCTD20 MAT1A PPP2R5A ZNF337 ZNF669 CLCA4 H1-1 PTGS2 SMURF1 FAT1 PCGF6 PCDHA10 ATF4 PDZD7 AGFG2 ZNF264 NTMT1 IFT70A PYCARD TRIP10 SELENON TRAF7 TP53AIP1 EPN1 PCNX2 NFKB2 SUB1 TOMM20 TRAK2 SPPL2A GSR ZBTB7A WIPI1 ZNF300 PTTG1IP TRAPPC9 SLC16A4 ALAS2 SEC61A1 SLC25A16 EDN2 RBM4B KHDC4 PTX3 HNRNPDL ATP2A3 ZNF462 DIRAS3 PPIG ABHD2 BCL7C GGA3 GIMAP2 KLHDC7A HMGCS2 MRTO4 ZNF114 SPRTN FOXA2 LRTM1 MYCL STAB2 DPYS DCAF7 LHPP DEFA4 ARSA SERPINB13 ZFP82 CDK2AP1 ZNF521 PAGE1 LPGAT1 BRD8 CHORDC1 NPHS2 BACE2 TIGD5 ZNF649 RMDN1 CLASP2 KNG1 CNTN1 KIF16B SFT2D2 KCNH8 PRR11 RBM5 TRIAP1 MAP3K10 CYP26A1 DNPEP ZNF512 CALR3 CYTH1 PLP2 LHX2 MSMB DRC2 NSUN6 PINK1 NPB ALG6 TMA16 TM2D3 PQBP1 MED12 DYRK2 RHO FOXO1 CDV3 WRN RDX NOLC1 WASL CRELD2 PDXK ADPRH PEAR1 PATZ1 HPS5 CXCR5 BNIPL PIK3C2B PKM PLVAP FBXO10 DRD2 ZNF141 FAM53B VCF1 NOP53 NFATC2IP CARD6 BCORL1 SERPINB4 ATAD5 RTRAF PIAS1 DCTD HTATSF1 MCM3AP IBSP LYL1 PCDH11X ANKFY1 SLFN5 VPS36 GDAP1 SEMA6C USP6NL CALCA ESRP2 PITRM1 ZFPL1 OR52A1 CARF PAF1 TMED2 CHRNB1 KRT10 NCOA1 MBNL3 RASA2 NFKBIZ BCR YTHDF1 DCT PASD1 GRHL2 MVK KIF13B PKIA INPP5D PLK4 MYBPC3 NDE1 RPRD2 PHF7 DGCR8 PRSS23 CBARP PKP4 GZF1 PRPF40A NXT1 SENP6 GGPS1 VMA21 FGF18 TXLNA ATP4A ARMCX3 CSF2 PRSS53 ADCY1 CKM KLF3 PMS1 ZBTB41 NFIB DEFB118 CTSS ADRM1 ZBTB33 GHRHR KRT74 TBC1D2B RFXANK TSPO TBX6 THRA LCP2 SECISBP2 ALG13 DDX55 ANTXR2 IZUMO4 LGALS13 GABRB2 PPP1R9A SPATA31H1 ZNF763 SLC39A8 ITGA7 CSPP1 NLGN2 ACKR5 MLPH KALRN HTN3 GMFG IWS1 TLE3 NFATC1 AFF3 TBKBP1 DNHD1 STAT3 SLC7A11 TBCCD1 LRCH4 ZNF324B SMAD9 NPM1 PSMC3IP PCYT2 CD93 DYRK1A OSGEPL1 NCOR1 NEK1 BATF3 ORC4 DERL1 PPP1R18 TRIB3 GNB1L STC2 LRR1 XYLB MEST GID4 ZNF117 MRPL2 THUMPD3 SGSM3 ZFP37 ZNF324

Column: 41419_2023_5788_MOESM3_ESM.txt--Unnamed_193
Caption: on five independent GBM expression datasets for all the human TFs [33] (Supplementary Table **S2**)  Supplementary Table S2
Genes (670): TST CFAP68 CENPU ASH1L NDRG1 MAP3K10 ZNF408 TERF2IP DBR1 SANBR IDS MTA2 VSX1 ZDHHC6 ZNF837 DDX21 P2RX6 TPSG1 ZBTB16 MEPE SERPINE1 SNX9 TREML1 CCKAR MOB1A DSE WDR5B PRP4K RELA ATP4A HNRNPH3 OTUD5 POMT2 SHLD1 SMN1 STAP2 RAVER1 HIRA HNRNPC MRPL11 SAMD1 APOA5 C3orf18 PXN VAMP2 MAP3K9 MAN2B2 U2SURP ZDHHC22 MPHOSPH10 NOP53 MTMR4 ZNF493 KDM4D TBC1D8 GRK2 ETNK2 B4GALNT3 LPAR3 CLEC5A OVOL1 DOCK1 ADGRG6 IFI30 RORC H1-3 BAX ZNF100 STK11 AIFM2 SELPLG SPAG5 CRY1 MPDU1 SLC17A2 MBIP ARF4 NOSIP SPTBN5 TRIM33 BFSP1 CHIT1 TCEAL4 INSL3 BCORL1 PCSK5 RCOR2 HSD17B3 TEX13A PKDREJ XPC ZNF821 CCAR1 EPHA4 DES PON1 RFX5 MALL MRPL15 MRPS18C DRD1 NUCB1 KIF2A SLC6A3 LRTM1 ZNF771 NPAS1 EIF3F SRGAP2C PBLD ALOXE3 NPBWR2 WWC2 UBE2G1 NUTM1 RPRD1A NEDD9 CDC23 UQCRQ SGCD SLC25A33 COBLL1 FBN1 LAMB1 ACTN2 CLSTN1 SLC25A24 PHOX2B BTN1A1 FAM171A2 ST3GAL4 SAMSN1 AGO3 HES6 TBL2 SCML2 ZFR CFAP263 LSM10 CAMKV BORCS6 PLD4 HOXA2 FBXL7 EXO1 NEUROG1 MRNIP RUNX2 DNAJC8 KANSL1L DUSP12 NUMB PHLDA1 VPS72 ACTN4 TUT7 ERO1B SUZ12 ZNF275 VPS33B CDX1 PPP4C LRCH3 TTC7B CASP2 TNNI3 ZRANB1 RNF8 CEP250 DNM2 ZNF573 HNF4G THRAP3 HMGXB4 ZCCHC4 HIGD1B MRPL13 SIRT6 MRFAP1L1 THBS1 ZCCHC8 ZNF12 SUPT3H B3GNT9 GPR15LG DEXI PDHX FSCN3 ESRP2 PLEKHG1 JPH4 RNASE4 PDLIM3 HDLBP HDGFL1 CEP120 CAMSAP2 TTLL12 PIK3CG USP42 ZBTB43 PRR5 MTPAP DBP PNMA8A EPB41L4A EPHB4 TRAK1 SCLT1 QSOX1 EIF5A ASIC1 NUP153 NEUROD2 TRIM31 PGLYRP1 GCFC2 ZMYM2 ECE2 IL17A KCNQ3 CYBC1 BCL6 RAD52 PPY FBXL18 TRIM36 PANK1 BRD7 CTSS NFRKB KHDRBS1 LARP4B TMF1 HTR1A TTN FOXG1 TAGLN3 HIGD2A UTP6 HTR3A GSG1 TMED2 ZNF124 FGFR1 UMOD ACVR1B GPR84 SPAG6 POLR2F AP1B1 RFPL3 MUC5AC CCR3 MCUB DDX60 MED20 SEMA6B UCP3 C1orf116 TIGD7 ANAPC4 DLL1 SCAMP3 MRPS30 RAB27A ZFP30 SLC35H1 ABI3BP SNX33 HEXB AVP RSBN1L FAP METTL16 ZNF599 RB1 CCR1 CHTF18 ZSCAN25 LPCAT2 KCTD1 PLSCR1 LRRC20 CARF HPCA ZHX3 ANXA2R SPATA25 RHPN1 PCBP2 ZNF44 BTG1 LECT2 MYL7 ATOH8 SENP7 KRT33B TRIM27 RPAP1 JPH2 ELK3 LY6G6D RYBP SLC32A1 NOP56 BCL2L12 CCL1 PHF2 APOB IFIT5 PCDHA5 GSC2 CDS1 PRDM15 OR51B2 HNRNPA1 CLPX ETV5 PECAM1 RBM8A HAO2 LIN54 L3MBTL1 TTC7A ADGRL1 AWAT1 NKTR ZSCAN18 EIF2S2 TMPRSS4 EVX1 FLT4 IL17RE L3MBTL3 CASP4 PLEK2 PSMB10 DRD5 CFAP91 HRC KNOP1 XRCC2 PSG11 MAP1LC3B CSPP1 DOCK2 MEF2D CRIPT RBBP6 PRPS2 UBXN10 SERPINI2 ANTXR1 RNFT2 RAD23A GET3 CEP68 ZMYM6 TBR1 RIMKLB REG1A PRDM11 SLC35F3 BBLN H1-10 GJA9 YEATS4 ZSCAN21 LCT SH2B1 NKX2-8 ANGPTL3 CDCA5 KLK11 ALS2CL CRX CACNA2D4 NFKBIL1 SFI1 USP33 ARHGEF10L EGLN2 SLC5A5 SOX5 UNC13A RAB11FIP4 PAGE4 PELI3 ASTN1 MSH6 LRIG2 ARAF AMH ORC2 CDK10 RGS4 PRICKLE3 TMEM33 GRM2 LAMC2 TMEM151B ADAMTS6 LEMD2 KRT35 ZNF710 BCAT2 SLC23A2 OSTF1 TGFBRAP1 ATP2C1 NEK9 UBA2 CLASRP SCN3A C16orf82 CSF2 PIP4K2B POLD1 ANKRD13B PRR14 SAP130 EPB41L5 CREB3L4 SH2B3 TLCD3B LZTS1 ANAPC5 LIPC GRM6 FOXE3 DET1 PAOX SNPH DNHD1 AGO2 APEX1 OR10C1 GAGE1 TMEM160 PLEC PMPCA BMP10 RAPGEF1 NAT2 TSPAN4 RAB3A RNF169 GOLGA2 LYZL4 ZNF446 NDUFB9 OR2W3 CHST5 PLEKHG4B PPM1D LTBR SRGAP3 ZNF680 TMEM80 ERN2 RPL36AL FXYD6 ASB12 POLRMT SOX30 DHH H4C7 TFAP2A RIMBP2 NOL4L KIF5B CDHR2 MLST8 NOXRED1 NCKIPSD DRG2 NHLH1 PEX2 ANKLE1 CLINT1 GTPBP4 CSF3R TBC1D21 NKIRAS1 CYB5A SLC9A3 CDK13 CST2 CGGBP1 CHRND TIA1 CNPY4 VCPKMT KRT40 WDR17 ZNF843 CYP2C9 NUP88 GPS1 FN3K TCF7L1 C2orf72 PCLO TUBB TP73 HBM YRDC FKBP1B SERPINB3 LRRC25 H2BC3 PFAS PDE3A TYRP1 TAGLN2 DTL IL7 TRIM28 ABCC5 AGRP GOLGA4 MED28 TMEM151A TCL1A HOATZ P3H4 ATF3 CARNS1 PIN4 HSD17B7 MAPK8 CMTM1 MTERF2 FBXL14 GPBP1 ILF3 PLCB1 TFRC TAF11 NUDT1 NSRP1 GOT1 RPL37 CNGA4 IL4 TEX47 PFKL LAPTM5 PITX3 RNPC3 TLE1 ANXA7 TBC1D13 NTRK3 LIF GDF15 IRAK4 SERP1 OR1D4 DHRS3 NPB COX18 TONSL PCDHGA1 HDIP1 PPP1R13L POGZ PDIA2 AKR1C1 ZNF561 PRM2 PPIG LYG1 MAP3K11 CNGA1 POFUT4 MAGEH1 AKR1C4 KIF6 NRXN3 RALGDS LIME1 CADM2 KRT36 CCHCR1 SRP54 MYL6B DISP3 SOCS7 SLC7A11 RGS12 SMG1 PAQR7 IFRD2 SPOPL OGG1 KBTBD6 SOX4 CHMP2A MBD1 XAB2 SELENOS FARSA RUNX1T1 HDGF SMCR8 KNCN HNRNPM ZNF556 CALCA SERTAD1 NEDD1 ZSCAN22 CNOT8 ZNF514 HOXD1 CSH1 PLCB3 HHLA1 PPIL2 SGSM1 PLCL1 TAF10 GNL3 BICRA IGDCC4 CGRRF1 GPR50 NOP14 CRHR1 CHRM2 TNKS SERBP1 LRRN4 EEF1AKMT3 PDE4A FREM3 CRK BLZF1 KHNYN GATA3 WFIKKN1 RNF187 SEZ6L2 MC3R ZKSCAN3 EIF3M CEP76 TCF12 PDPK1 CD1B RAG2 CHAMP1 ELAPOR1 MAMLD1 TAF1C CELF2 NRIP2 PARP9 MYADML2 PRDM1 DKK1 POMT1 ZBTB49 FNDC8 LGALS14 ITGAX ITGB3 KLHDC3

Column: 41419_2023_5788_MOESM3_ESM.txt--Unnamed_194
Caption: on five independent GBM expression datasets for all the human TFs [33] (Supplementary Table **S2**)  Supplementary Table S2
Genes (646): ARRB2 PPP1R2C ZKSCAN8 NMUR1 CTTNBP2NL LAG3 ZNF358 ERCC1 FAM163A EFCAB12 HNRNPH1 LHFPL2 CRELD2 TEX13B TADA1 STXBP1 SCN2B RNF19B C5orf15 SAMHD1 ITGA9 IFNA8 TACSTD2 TAF1C CATSPER1 PDPK1 SLC6A5 NOX1 YTHDF2 ART5 BRI3 SNRPB NANOG SAAL1 SP100 NUDT8 RIMS1 TIMM21 PCDHGA3 THBS1 FUT3 APOA4 CNGB1 FLII CRCP CYP2E1 DAD1 NKAIN3 ZNF136 COL26A1 ADARB2 SLC22A7 IL10 MASP2 DNAJB1 WDR41 CSTF2T GPR22 ZC3H14 CNPY4 HYCC2 MAPK8IP2 MAZ IDH1 ZNF514 COX6B2 DERL2 TCF3 FRMD1 GHRHR TOP1 GRIK4 OLA1 TMEM116 CFTR NXPE4 MC4R CNIH4 PTCD2 CARD9 MICU3 PRPH NPFFR1 POLR2E ARF4 ASB9 PPIG ZBTB7A CBS TPR IGFALS GSK3A BNC1 MRPL4 ELK4 DDX49 ATP2B2 MYL2 TRAPPC3 GPSM2 RNF187 ZBTB21 SHB SPTBN2 USP1 NUP153 LARGE2 HMBOX1 ZSWIM3 SAGE1 POC5 CIMAP1B RHOBTB3 ABT1 EMP3 PTAFR EIF4G3 FSTL3 ADPRHL1 CIRBP MAML2 ARID4B SENP3 TPT1 POLA1 WFDC5 ABCE1 USP49 TULP2 CPNE3 ZC3H11A F13B FAR2 SPDEF INTS12 KIF17 LY6G6C PGLYRP1 DMTF1 MED13L OTUD7A GFUS C1QL1 IPCEF1 CPD NABP1 NAA40 SCML1 SLC12A6 EXOSC2 SNAP91 GOLT1A TFCP2 MAP3K11 UBE2L3 TXK CDH10 MRPL2 PTGDR2 HOOK1 ALDH1B1 RELB NSD3 TCEAL1 RHOB IL22RA1 PDAP1 FSTL4 TEDC2 NDUFS5 CCSER2 GNPAT HEYL NDEL1 CDH8 RAP2B UBALD1 PLAUR TAS1R2 TADA2B H4C1 SZT2 RAB20 PCSK9 VTN CCR8 H1-7 CNOT6 DCX MACROH2A2 MROH2B XYLT1 TNF KDR PRKRA H3C1 RPL3 B3GAT1 COX6B1 ACTL7A ZBTB11 STAG2 ATG3 GSTCD INSL4 UNC93A ARHGAP18 ZNF253 ZNF608 NAPEPLD MYO9B METAP2 MAGEA4 PHOSPHO1 GARIN4 MGAT5 KHNYN OR10H3 TMED10 VWA7 P2RX7 CCN2 TOR1AIP1 NOP58 MFSD1 ARHGEF28 GNB4 PRKRIP1 TMEM186 RPS2 PRKACG RBP5 DRAP1 WWTR1 CHRM2 DSEL RBP4 EFNA5 NPPC STAMBP KCNIP1 GABRA3 PLD1 HPRT1 HLA-DPA1 CHD9 KRT4 CSN3 PSPC1 SMPD1 ATP10D KLK14 HCK SH2D3C EVI5L KCNT2 BLZF1 SF1 GALNT11 PODN MAP2 RAD51AP1 DEPP1 CBX3 SCD TCAF1 RAB3D TMTC1 VPS72 RXRB ZNF10 ZNF365 SHC1 TMIGD2 SET GABBR1 HNRNPA0 C15orf40 JAG1 RPS3A ATP6V0E1 ZNF296 CASR PRELID1 KCNC2 ITGB2 GIMAP1 SREK1 PLTP KMT2A TOP2B RORA GPR65 GNB1L BMP8B BRAT1 PLEK TONSL RPL28 TIMP1 ESRRA HMGN4 ACSM5 RRP12 SLC35D3 DRC2 FOLR3 ZNF662 PRAME EIF3H MRM2 SIRT3 NADK FAT2 QSER1 TRIP10 ZBTB43 ICAM4 IRGQ IKZF4 NR0B2 HOXD1 ALDH16A1 COMMD6 ALPP GPR12 LOXL2 IL17D MAP3K20 FAM222A AP1S1 AK2 DSC3 DHRS12 DONSON ZNF614 LSS CLSTN1 TCF7L1 CXCR3 LARS2 NAB2 WNT7B TRIOBP TMEM248 KRT15 MYH6 COX15 GSC2 ZKSCAN5 MTHFD2L TRPC5 CKM SH3GLB2 YWHAE PSME3 OTUB1 BCHE GSTT4 PRP4K CACUL1 ZBTB26 RUSC2 CER1 TLX1 PID1 KLK15 TMEM95 CREB3L4 GFRA1 BMP15 CCDC59 FXR1 RDH10 MUTYH NEK2 RSRC1 DKKL1 P3H1 AANAT FUT6 ALKBH2 DPP7 PCDHA10 SLC17A8 NLGN2 SPMIP5 CCDC57 ABHD11 ZBTB44 NKAIN4 SEMA3D SGTA XKR6 KLK13 PARP6 DCTN4 SEPSECS TP53AIP1 STEAP3 RAMP2 ATOH1 KRT34 GBP3 DBP AHDC1 TMEM198 PGM2L1 POLR1B TRAFD1 PCF11 GAL3ST4 ATP9A TMEM92 P2RX2 GLDN TFDP2 DAO GPBP1L1 KCNE3 SYNJ2BP MGAT3 C11orf58 OR2G2 NFE2 MRPL42 NYX KLHL20 FAM117B TBC1D24 SMR3B SCN11A LAD1 HRH3 ZNF283 PDX1 SOX11 RAB40A GATA1 CELF3 PTBP3 C19orf33 NINJ2 WDR64 HABP4 ZNF410 FRS3 ORC5 SGPP2 NPHS1 PROCA1 CFH ADCY4 RMI1 BCL2L14 XPO1 FAAP20 TEX44 ATAD2B BCL2A1 TRIM38 PTH2R ZC3H8 TFF2 ESS2 TSN E2F8 GJB3 EPHB3 ADAM22 SMIM3 CHERP ASPH BRF1 NARS2 ALG12 SCNN1A PHKG2 MNAT1 GDF9 OR1I1 TRIM52 FANCF DDX28 MAMLD1 MYO9A FAM234A ARF1 CASK MAT1A CHI3L2 KLF15 CMTM3 G3BP2 SPRR2G PRDX6 PPP1CC KRT72 PNMA2 FNDC8 PTBP1 UBE3B BAIAP3 RPS24 MCCC1 OR4L1 HTR7 LPIN1 AVPR1B NAP1L2 CASP6 TCL1A NRAS IQSEC2 GTF3C2 FBXW11 DHRS11 CCDC66 TBATA ZMYND8 ZNF383 TAPBP PDE6B ESYT2 CHRNA4 IFRD1 PAPPA2 DPYSL3 ADGRE3 TEX13A VPS36 GSTA4 ENTR1 SOD3 KLK5 RCSD1 PCGF3 TPSG1 LGR5 RPS6KB2 PCED1A INTS11 KMT2E TMPRSS11B SDF4 TRIM13 SMAD6 SLC27A1 ATOH8 ELF2 MYO1F TNFSF11 CSN1S1 MALT1 CEP68 PI4KA SIN3B ADAMTS19 C5orf22 GABRG1 MVB12B FASTKD5 TACC2 HACD4 TLE6 BMPR1B SSH3 PRKAB2 OGDH DDB2 TMEM255B OGA IGFBP3 CASP3 NFYA EML2 CDK2 RNF181 SLC19A1 ZFP14 EPB41L4A HDAC8 TNKS CACNB1 CAND1 P4HB PFN1 YY1AP1 RUSF1 WSCD1 PITX3 RNF20 C17orf100 PHF2 SP3 PEX11A NKX2-1 YIPF5 IL13RA1 LRRC57 ZSCAN21 ZNF763 TMCO4 ZNF45 EMC1 CCDC142 MED19 LRRC49 POMT2 RFX5 DMAP1 PALS1 RBM41 OGT THPO PYGO2 HECTD1 MIXL1 CRBN DES CDIN1 CD52 TRIM24 PTPN7 PPRC1 AAAS DARS1 RNF41 DOCK1 GDI1 POU6F1 ARHGAP35 EVX1 CACNG6 ACSBG1 PLS3 IGL ABHD18 ANKLE2 PACS1 CXXC1 MLLT10 RSBN1L ANKRD10 EIF4E COL3A1

Column: 41419_2023_5788_MOESM3_ESM.txt--Unnamed_195
Caption: on five independent GBM expression datasets for all the human TFs [33] (Supplementary Table **S2**)  Supplementary Table S2
Genes (661): AGAP2 SCYL2 GLG1 LIG1 BAIAP3 ZNF580 NPHP1 GRIN1 MBOAT7 DHPS MTURN SPAM1 PTEN ACVR1C ANXA11 DLGAP4 BPI XPOT TNFAIP6 SGSM2 HDAC2 TUT4 KYAT1 METTL9 GRAP TGM4 MECOM WDR26 ZNF140 GRIN2B PHF7 POLR1B ACTA2 RNF38 SEC23B SLC22A5 MB DLD LPXN BICD1 MRS2 CD300A ZNF506 DLX6 EIF3A GPR22 DNAJC10 RPL13 RXRB CXCR5 ACTRT2 SYMPK CEP20 POMT2 BTNL3 BAAT SH3BP1 ARL8A RB1 SSR4 NAP1L5 RNF126 LSM14B WBP1L CHRM4 UNC13A GRM2 RHOBTB3 PPP3CC CYP4A11 PTPRZ1 SLC19A3 VAX2 GADD45A THAP12 STAB1 NOC3L UBE2G2 MAPRE1 WDR59 TM7SF2 HNRNPA1 BTNL2 TUFM HES6 CELSR1 CDC25B MSL2 TAF1A NAP1L2 TSR2 UPK3A IFNW1 DNMT1 MFHAS1 CCDC102B LMTK3 VPS52 ITPKB OGFOD2 GUCY2D CERT1 RSF1 TMEM92 GPX2 TTF1 ZNF707 CEP95 ADCY1 SGTA CSGALNACT1 ZNF420 MYO1C FHL3 DDR2 SLC25A22 RBPJ ZNF366 PRR3 GNRH2 LHX3 ADM2 HLA-DPB1 DHTKD1 FOXA1 CYP11B2 ELF2 FBL FCER2 GJB6 TP53I13 TCL1A B3GNT3 PPIA KRT86 TAOK3 OIP5 SDE2 H2AX RUNX1 SLC60A1 PDPK1 EEA1 CREBBP FAM204A SERPINA12 SPATA3 POFUT2 DUOX1 SYF2 CLPTM1 SLC26A1 STXBP4 ZNF185 PTER HCCS DENND2A DESI2 TSN KLK8 TUT7 TFF2 DHRS12 NUP155 PTPRG NEUROG3 PTCD3 FBXW11 PIGM HNRNPU PLCD4 RGS19 PSMB6 SLC22A14 H3C12 MLC1 NAE1 MZT2B TMEM18 PLCG2 MEF2B ZNF275 BACH2 SPINDOC SAPCD2 PLPP4 HNRNPA0 HMGN4 NKX2-1 ZNF558 LTBP2 AMELX ASPG ZNF785 RBP1 TRAPPC10 SENP1 CCN6 SYCP2 RCOR1 PCDHGC5 ITSN2 TACSTD2 KCNC3 PSMC2 CCL20 CYTIP ACOT11 LAMC1 DTYMK RORB ATAD5 RORC SLC52A3 PRDM11 ZCCHC8 ZBTB44 ARPC2 TXNDC16 PKN3 NUCKS1 SMURF2 FANCA SMR3A DSTYK R3HDM4 GTSF1L HHLA1 OR52B4 RPS21 PPP1CA SDC4 SHANK2 GABRB3 TEF PHACTR2 METTL25 CHRNB2 SRCIN1 CFAP410 EHD1 CARD14 AQP1 SLC7A5 GID4 ACE CAMTA2 SH3GL3 DRD2 NOVA2 PCSK6 TCF3 UBQLN1 ANKRD46 FAM209B ADGRE3 DNM3 NOAZFP SLC30A3 NR2E3 CWF19L1 MTMR1 LALBA VCAN LRRTM2 RBM10 SMC2 ARHGEF10L RASA2 CLIC5 B3GNT4 MAP3K11 PRAMEF12 F2R PAPOLA LINGO3 TMEM74B HDAC4 TRAM1L1 HDHD5 YPEL1 PI4K2B DNASE2 ACBD6 GNB1 ZNF667 GLA SETD6 NPPC CFAP74 CAMSAP3 DNAJB1 NONO TCF12 CD58 ITGB7 MARK3 HMG20A RUVBL2 SLC9A1 ERP29 ZNF587 SPDEF CTDSP2 HLA-DMA FUT7 BRD4 GEMIN4 UPF1 TSSK2 CYP4F22 NOLC1 RAMP2 UBR4 RHPN2 XKR8 MYO15B FASTKD2 TMEM51 XRCC2 ARRDC3 FAM117B BYSL ZBTB7A EHMT2 SLC9A6 TMPRSS4 CD200R1 MERTK PHF2 ZC3H7B PEX12 RALY ANKRD11 ZFAND3 HMGB1 ADAP2 IFT56 BUB1 BAK1 MYO7A PRMT3 THOC2 TASOR2 CACNA1F CEP164 NUSAP1 FBRS PIGQ H3C2 IPO7 MTMR14 CLEC16A PAX8 ZMYND11 CTSL LHB PPIC NLRP7 TCTN3 FOLR3 PDIA4 ZNF419 H4C4 TREX2 BLZF1 MGAT4A HADH MGAT5 IL19 BPIFB4 KCND3 USP49 SSC4D NSUN4 GALP PAEP PPAN OBSCN CHMP2A ANKRD17 IL10RA ZNF232 LIMK2 PRLH NKX2-8 ATP6V0C NAPEPLD ITSN1 ZNF33B B4GALNT2 LY9 CRCP LZTS2 MZF1 CAV3 RLN3 ADA2 ANXA5 STRA6 WNT3 HOXA11 SMARCC2 ULBP1 KIF18A GAPDHS CMTM1 HBEGF SOCS7 RGS16 PKIB RUNDC3A XYLB E2F3 SALL2 NFE2 SCG3 MYCL UAP1 EPHA1 OSGEP BABAM1 FAM181A AFDN HTR1E CDC5L NRAP HOXB1 TOR2A CPOX CHD9 ZNF382 ANKRD31 E2F1 ZNF607 FAM222A OPA3 P2RY11 FOXJ3 PELP1 CENPF AURKAIP1 EFEMP2 ZNF385A FNDC3A DUX1 TRUB2 CNIH4 DROSHA SLC22A6 HDAC8 TSHZ1 COL9A1 ZGPAT EXOSC3 CNNM3 LARP1 TRMT1 COL5A2 MLEC MT1G ZNF664 PDLIM4 CALU C1orf159 ACRV1 SYNM ING4 FBXO38 ARL17A YTHDC1 SYNPO GPR137 PROX2 ANKRD26 SOX9 MRPS12 DUSP3 GATA1 PI3 SHH ECHDC2 EPM2A TAF1B CTRL PI16 GFRA3 KIF5C ACTA1 CLDN5 LYPD3 RALGPS1 UNK ALKBH7 RAB3C RPL28 ZNF518A CCDC7 CAPN7 ATP6V1G3 COPB2 ADRA2C NR1I2 PDCD1 JAK3 NCOA5 STATH MYOZ3 FASLG BTRC OR51I1 PIEZO1 BAZ2A RSRC1 FUCA2 ZSCAN21 EBPL HOXB7 LYZL6 ZNF528 CTPS2 CERCAM BHLHE40 CCDC28B PSMC6 INSL3 DSE JADE3 GAL GRIN2D KANSL1L AMN DBH SAMD1 TMT1B GPRC5B GCKR PPFIBP2 PREP ZNF404 YY1 NLGN3 U2SURP CIC ANKRD34A IL22RA1 NELL2 MLN TNRC6B LKAAEAR1 XPNPEP3 HPSE2 BMP3 SERPINA1 CPSF1 SLC7A10 KRT10 IL11 CRTAC1 KRT14 SLC12A1 FOXN4 LRTM1 PRLR ITK ADAT2 SERPINB13 RBM47 LAD1 FNBP1L TRIP13 FECH PHOSPHO1 GTPBP8 LARGE2 SCGB1D2 GTF2H1 UQCRB PUM2 SH2B3 RO60 ODR4 SH3GLB1 TEX15 CHD1 PLEKHH3 FUT5 TBC1D25 TTC27 UBXN1 CRNKL1 WFIKKN1 ZNF669 SEMA6C ATF2 BTAF1 ASH1L DCTD HNRNPC FAH STX2 TBCC JSRP1 WAS PRRC2C HNRNPK CSMD2 FAM168B PRPSAP2 FTCD EDA CANT1 RPL8 CDC14B TRIM11 CCL17 INTS4 ZNHIT3 SLCO1C1 NEIL2 PRRX2 COL1A1 DCSTAMP TSPAN9 ALDH5A1 ARK2C AKT3 NPY MOSPD1 DPP9 KIF11 OR2H2 NUDCD1 PFN1 PDK1 WDR47 ANKRD40CL S1PR5 CHD5 SETD3 DGKD PHF3 CRYBG2 RPLP0 HYPK ELOB APOC3 RHBDF1 EFNA1 PHIP DUSP8 WDR55 TTLL3 GJB5 DDX56 SPPL2A PM20D2 TLR8 NGB HMGB4 HECTD3

Column: 41419_2023_5788_MOESM3_ESM.txt--Unnamed_196
Caption: on five independent GBM expression datasets for all the human TFs [33] (Supplementary Table **S2**)  Supplementary Table S2
Genes (650): RBM15 UTP25 PTDSS2 NPR1 PES1 HBE1 CYP1B1 NAP1L3 SCN1B CCDC57 SHANK2 SERPINB2 ZNF3 TDRKH ZNF460 SRSF5 MROH2B DCAF10 RAP2B UBE2N LILRB3 LETMD1 THBS1 LMTK3 NUP188 EDN2 PLXDC2 SWAP70 LRRTM2 ASCL1 SMG6 HSPE1 HTR2A MKNK1 H4C7 SH3GL2 CACNG8 FKBP1A RUNX2 PGR RPS6KB2 OVCH2 ADCYAP1R1 TMEM143 CPNE9 RPS5 CFAP410 GLB1 DPY19L4 CENPW MSANTD2 MIP ZC3H6 P3H3 CBL TLX3 C14orf180 ZSCAN1 CYTH4 CYFIP2 SERPINA4 SPAM1 COLGALT1 THAP12 FLII DUS2 CHRNB3 ZNF189 HLA-DRA ATP7A ARMCX4 MAP3K8 NR2F6 FCER2 MMP15 U2AF1L4 AMPD1 CD83 CTCF NONO SPNS3 ACBD3 IL17D VCP EXOSC1 CRYBB3 HIF3A FBXW10B NECAP1 PCSK2 DSCC1 ZDHHC6 INSL3 DIRAS1 AGO2 FHIP1B SETD1A CLASRP CAP1 PCYOX1 KRT81 PNPO SFSWAP DEFA4 ALDH7A1 ZNF585A ZNF692 AIRIM RREB1 PPP2R1A NFKBIA SAAL1 USP9X TEDC1 SIRT1 PRSS8 APBB1IP OR10H2 GFI1B LIM2 GTF2F1 TRIP10 MDFIC PLG ZNF221 PIK3R2 LZTS1 CD200R1 TBCE DPP8 IDUA ACVR2A PRKCD STK33 TMEM263 POU2F1 UBE2D3 TEX264 IL24 PLK3 BACH1 ADPRM LSM8 HTR1B ACADS TPD52L3 UNC93B1 DMAC2L NOXRED1 SLC26A6 EIF2S1 OSBPL1A SLC8B1 TMED2 KANSL2 ARHGEF17 FGL2 EPC1 TSGA13 DEFB119 TSPO2 PPP1R3A ANKRD13D KRIT1 CXCL16 NSG2 ALYREF NCOA1 CUL7 H2BC3 CYP2U1 ZNF445 HNRNPD SETD6 HLA-DPA1 IL17A NXT1 SPMIP3 CFAP126 CTDNEP1 TM9SF3 BAAT WASL HRG TBC1D20 NPPC SOD2 GTPBP3 MEX3C CDC37 DLK2 KIF13B BTNL3 MAST1 MORN3 FSCN2 CLDN11 ITGB1BP2 HELB PRP4K NUF2 CLCN2 CYBC1 RBM42 ANOS1 WNT10B PIN1 GPR88 PDHB PAFAH2 ZBTB35 SOHLH1 EXTL3 GALNT8 ECT2 ITPR3 KCNT2 NBL1 SEMA5B TBX19 CBLN1 GBP1 ZFP2 PRPF38A GABRA6 TPT1 HSF2 MGAT5 MTF2 SLC46A3 DMBX1 EIF3J PTEN TIMM17A NMUR1 RICTOR ETV2 ASCL2 RRAS CDK14 SBNO2 PIGR SERPINB8 OR4D2 NSF DCTN2 ITPRIP TMEM106B CPVL PTRH2 HTR4 EFCC1 EPB42 EAPP PTGFR METTL1 FBXO10 UPK1B YPEL1 SLC25A19 MORC3 RAB33A STK11 NAGPA TMBIM1 NCF4 VPS39 INF2 LAMB1 KRT9 UTP23 BMP4 RABL6 ADHFE1 SLA2 SSX3 FURIN VAV2 TPGS2 ACTR2 MEX3D TAF1A SHROOM3 ARAP3 PRX ALPK1 ZFTRAF1 TCF7L2 GABPB1 NACC1 PDE11A SERPING1 TTF2 PCF11 FBXW11 EXOSC8 PAG1 SH3RF2 MADD OR5AS1 COL9A1 RAE1 CACNA1H TBC1D7 SFT2D2 ZNF175 MANBA ZNF44 NCR2 CDSN ANKRD46 RAB18 TRO PCNA ZNF394 SOCS1 MTSS1 B3GAT1 TMEM248 ZMYND19 SORBS2 HLA-DMB GPN1 ABCA1 UTP20 NDOR1 SAMD4B HYAL1 UBXN2B RBM11 IL5 ESPNL GPR75 PRSS33 CDK5RAP3 INTS4 ACAD8 MTAP PALMD HAUS8 GRIN2B MMP11 APOE TONSL C20orf204 ZNF24 PYY DCST2 APOM ZNF706 CYP26A1 DPYD CNGB1 HPS1 PLK5 WDSUB1 H3C8 CNOT3 RGS14 PMP2 USP33 REV1 DNAAF2 HDAC2 ADRA1A WRAP53 PKN2 TYMP LTBP3 TTC9B PIK3R1 CHRNA9 PRLR EXOSC9 FGB ZNF296 DDC VIPR2 UBXN11 EFNA3 ETHE1 DMRT1 PPP4R3A GABRB3 PEG3 KANK1 PAXIP1 GGN MRPS14 ANXA5 SP4 HNRNPA1 SERPINB5 ZNF516 WASF3 RPL19 FLYWCH1 FBXO46 RBM17 ATF6B TSPYL4 PNLIPRP2 INTS8 MTA1 PDXP CREBBP SPRR1A ANP32A CEP95 QRFPR HTR6 FXYD3 CACNG5 BCL3 DRD2 FCRL2 TBXAS1 KREMEN2 GRM4 GAPDHS EIF4G2 GARNL3 GCM1 CLCC1 MID1 CHRND GMIP XRN2 IRAK4 GADD45G SCFD2 ANGEL2 USF2 LYZL6 TP63 LTA STIP1 IL2RG NTSR2 PKP2 CHRNB2 ZNF200 SLC5A5 THBD KRT2 PUM2 SLC6A13 MAGEF1 P2RY2 WWP2 ZFP36L2 IL12A ZDHHC22 DEK TRIM35 ENDOG ZNF764 H3C7 NEU4 COX6B2 ZNF75A ZNF275 TMEM97 IL34 KIFC1 CHRM5 MTUS1 BSND LDHA MAGEH1 ZNF253 NKRF SEC31B DYRK2 SSTR3 RELL2 NRAS FLOT2 HIVEP1 DROSHA CFDP1 HPD ZBED5 BGLAP P2RY11 TMEM64 BABAM2 OSGEPL1 SCYL2 MLANA UBQLN2 HDAC6 OPRM1 TLDC2 SPTBN4 ISOC2 TRIM31 OAZ1 PANX2 MAPK8IP3 UQCRFS1 RPL10 CD22 PRLH MAP2K7 GCNT3 FADS3 SARDH HYAL4 LUM KLHL8 KCNJ15 GGPS1 CHML FLNA TRPV3 ACADM SERPINA1 AMHR2 GK2 PICALM LDB2 PRKACG SOX4 DALRD3 BYSL SLC35E1 CCL7 HSPA14 RPP14 ISG20L2 ZNF430 ARPC5 PHACTR3 CYP2D6 SOWAHC BCAS4 MB21D2 EXOC3L1 FGF1 CHIA LCOR PPFIBP1 RUNDC3B NFIB HNRNPF ARHGEF16 TMEM259 LRP10 BTC STRADA FUT7 ZNF395 LIMD2 TAB1 NDUFAF6 ARHGEF2 TAB3 DDOST ITPKB RUNX1 CNN3 FBXL12 TNFRSF12A TDRD3 CCDC59 NR2E3 EIF1AD TMEM144 SPDEF GNG12 PPP2R1B ZFP91 ZCWPW1 LYPLA1 PIK3R5 C5orf47 SPINK2 DSC2 SIVA1 VDR ATPAF1 GSTA4 CUL1 DCSTAMP ZIC3 CYP4F8 MCAT HNRNPA2B1 DET1 PRSS22 CYP21A2 OGT FAM76B TEKTL1 ZNF404 CHST7 KIF1A CLCN1 UBR3 VSIG4 ZNF2 XPO1 LAD1 GAST SNX15 ITGB8 MED12 TGM3 TRIM7 FSTL4 LBR RBM14 TMEM186 RAD21 FAM3C OBSL1 CPD ELN CRTC3 FOXA2 STRBP INTS7 ATP4A MC4R ARHGEF18 NEURL1 ZNF664 FERMT1 INTS5 IFI30 LMAN1L SYNPO CDC5L TAF1C FCGRT CPA2 ZNF333 JMJD1C CIMIP4 CD86 GPS1 SRPX2 KCNJ1 DENND2D EIF3A UNC13D UPF2 GPR34 TEAD2
